Paper: PMC12178745
Gene lists read by software from the paper's tables and supplementary files (Rummagene). Names were converted to human gene symbols, whatever the organism studied; row order is not kept.

Column: mmc1.docx-0-Protein
Genes (9): BCL2, CCR2, CD63, CD9, CSF1R, CXCR4, GAPDH, PARP1, TSG101
